Paper: PMC13782929 (part 1 of 2)
Source: Rummagene, which extracts columns of genes from supplementary tables. Genes are given as human symbols even where the study used another organism, and not in the table's order.

Column: mmc1.pdf-6-WNT3
Genes (11): AJUBA, AMOT, AMOTL1, ANXA3, CCN1, CCN2, IGF2, IGFBP5, LEFTY2, TEAD4, YAP1

Column: mmc1.pdf-6-Unnamed_0
Genes (7): AJUBA, ANXA1, ANXA2, ANXA3, IGF2, TEAD3, TEAD4

Column: mmc2.xlsx-cluster1-gene
Genes (22): ANK2, CNTNAP2, CYP26A1, EGFLAM, EIF2S2, ENC1, FN1, HAS2, LZTS1, MGAT5, MIXL1, MT-ATP8, MT-ND6, NTS, PPFIA2, RPS3, STEAP1B, SYT1, TBCA, TCEAL9, TCF7L1, UNC5C

Column: mmc2.xlsx-cluster3-gene
Genes (41): AP3B2, ATP5ME, CDH11, CER1, COL23A1, COLEC12, CREB3L2, EIF2S2, FABP5, FAM89A, FGF17, FLRT2, FREM1, GAL, GRID2, HAND1, ID1, IL1RAPL1, ITGA9, LAPTM4B, LGR5, LHX1, MAML3, MEIS2, MT-ATP8, MT-ND4L, MT-ND6, NCAM1, NLGN4X, PCDH10, PCDH11X, RPL37A, RPS29, SERPINE2, SHISA6, SLIT2, STEAP1B, TCEAL9, TMEM132B, UNC5C, WNT8A

Column: mmc2.xlsx-cluster4-gene
Genes (49): ANK2, APLNR, ATP5ME, BICD1, CADPS, CELF2, CHODL, CNKSR3, COLEC12, DLL3, DPP10, FAM13A, FAM20A, GALNT17, GNGT1, HECW1, HSPA8, ID3, IGFBP2, IGSF21, KCNQ5, LDHA, LZTS1, MESP1, METAP2, MT-ATP8, MYRIP, NMU, ODC1, PEG10, PLCXD3, PLPP1, RAB3B, RPL37A, RPS27, RPS29, RYR2, S100Z, SEMA5A, SHISA6, SLC2A3, TBCA, TCEAL9, TENM4, TMEM132B, TUBB4B, UBAP2, UBE2C, ZNF804B

Column: mmc2.xlsx-cluster5-gene
Genes (49): APLNR, BBS9, BMPER, CER1, CNKSR3, COLEC12, CSMD1, CYP26A1, DLL3, EDNRB, ELMO1, EPHA4, ESYT2, FBN2, GALNT17, GATA6, GLIPR1L1, HAS2, HTR7, IL1RAPL1, KIAA0825, LDHA, LHX1, LRRC75A, LZTS1, MACROH2A2, MAGI2, MAML3, MESP1, MIXL1, MT-ATP8, NLGN1, NLGN4X, NTS, PLXNA2, ROBO2, ROR2, RPL37A, RPS29, RSPO3, SEMA6A, SHISA6, SPATS2L, STEAP1B, TAGLN, TCEAL9, TENM4, TMEM132B, UGP2

Column: mmc2.xlsx-cluster6-gene
Genes (50): AOPEP, AP2B1, AP3B2, ATP5F1E, BMP4, CDH11, CNTNAP2, COCH, COLEC12, CYP26A1, DAB1, EFNA5, EIF5A, ELL2, FREM1, GAL, GYPC, HVCN1, ID1, IL1RAPL2, JCAD, KCNQ5, KRT19, LGR5, MIXL1, MT-ATP8, NLGN4X, NRG2, NRXN3, PCDH17, PHB2, PLSCR2, PRTG, PSKH2, RHOBTB3, RPL10, SEC61G, SESN3, SHISA6, SYN3, SYT1, TBCA, TCEAL9, TCF7L1, TLE4, TMEM132B, TOP2A, TUBB2A, UNC5C, WNT8A

Column: mmc2.xlsx-cluster9-gene
Genes (776): ABRACL, ACOT13, ACSL3, ACSS3, ACTG1, ADAM12, ADGRL2, ADH5, AGAP1, AHCYL1, AIMP1, AK4, ALPK2, ANAPC11, ANAPC15, ANKRD37, ANOS1, ANXA2, AOPEP, AP2B1, AP2M1, AP2S1, APLNR, APOC1, APRT, ARGLU1, ARHGAP24, ARHGAP32, ARHGAP42, ARID1B, ARL4D, ARPC3, ARPC5L, ATAD2, ATF4, ATP2B4, ATP5F1A, ATP5F1B, ATP5F1D, ATP5IF1, ATP5MC1, ATP5MC2, ATP5MC3, ATP5MF, ATP5MG, ATP5PD, ATP5PF, ATP5PO, ATP6V0B, ATP6V0E1, ATP6V1E1, ATP6V1F, ATP6V1G1, ATXN1, B2M, BBC3, BBS9, BCAP31, BEX1, BEX3, BEX4, BIRC5, BMPER, BZW1, C19orf53, C1GALT1, CA11, CACYBP, CADM1, CALM1, CALM2, CAMLG, CARD11, CARHSP1, CASP6, CCDC25, CCNB2, CCND2, CCT7, CCT8, CD63, CD81, CDH1, CDH11, CDH2, CDH3, CDK14, CDKN1A, CDKN3, CENPV, CENPW, CENPX, CEP85L, CER1, CFL1, CHCHD1, CHCHD2, CHST9, CIAO2B, CIB1, CIRBP, CKB, CKS1B, CKS2, CLDN6, CLIP2, CLTC, CNIH4, CNKSR3, CNN2, CNPY2, COA3, COA5, COA6, COL5A1, COLEC12, COMMD1, COMMD4, COMMD9, COPZ1, COX4I1, COX5A, COX5B, COX6A1, COX6B1, COX6C, COX7A2, COX7B, COX8A, COXFA4, CRABP1, CRABP2, CSDE1, CSMD1, CSNK1E, CSNK2B, CST3, CTBP2, CTNNA1, CTNNB1, CUTA, CXXC5, CYBA, CYP1B1, CYP2S1, DAB1, DAD1, DBI, DCLK1, DCTN3, DCUN1D1, DDB2, DDIT4, DDOST, DDT, DENND2B, DIPK2A, DISC1, DMAC1, DNAJC15, DNMT3B, DNPH1, DOCK1, DOK6, DPM2, DPPA4, DPY30, DPYSL2, DSG2, DTL, DTWD2, DUT, DYNC2I1, DYNLL1, DYNLT1, DYNLT2B, ECRG4, EDF1, EDNRB, EEF1A1, EEF1E1, EEF1G, EEF2, EGFLAM, EIF1, EIF2B4, EIF3E, EIF3F, EIF3K, EIF3L, EIF3M, EIF4A1, EIF4A2, EIF5, EIF5A, ELMO1, ELOC, EMC4, EMC6, ENO1, ENO2, ENY2, EPB41L2, EPB41L3, EPCAM, EPHA4, ERG28, ERH, ERI3, ESRP1, ESRRG, ESYT2, FABP5, FAM13A, FAM162A, FAM171A1, FAM24B, FAM89A, FAU, FBL, FBN2, FBXL7, FERMT2, FGD4, FIS1, FKBP1A, FKBP4, FKBP8, FLNB, FREM1, FSHR, FTL, GABARAP, GABARAPL2, GABRB3, GAL, GALNT17, GAPDH, GATA4, GBE1, GCSH, GLIPR1L1, GMNN, GNAS, GNG5, GNPNAT1, GOLGA7, GOLM1, GOPC, GPC6, GPHN, GPI, GREB1L, GRID2, GRM4, GRPR, GSTP1, GTF2A2, GYPC, H1-5, H2AZ1, H2AZ2, H3-3A, H3-3B, H4C3, HAND1, HDAC1, HDAC2, HDDC2, HEBP2, HECW2, HIKESHI, HINT1, HMGN2, HMGN3, HNRNPA2B1, HNRNPH1, HNRNPK, HS3ST3A1, HSBP1, HSP90AB1, HSP90B1, HSPA8, HSPD1, HSPE1, HVCN1, ID3, IER2, IFITM3, IFT25, IFT43, IGFBP2, IL1RAPL1, IL1RAPL2, ILF2, IMPDH2, IQGAP1, IRF2BPL, IRX3, ISCA1, ISOC2, ITGA9, ITGB5, ITPR1, JARID2, JPT1, JUND, KCNQ5, KCTD8, KDELR1, KGD4, KHDRBS1, KIAA0825, KPNA2, KRT18, KRT19, KRT8, KRTCAP2, LAMTOR1, LAMTOR4, LARGE1, LDHA, LDHB, LEPROTL1, LGR5, LHFPL2, LHX1, LIN28A, LIPG, LMO4, LRFN5, LRP1B, LRRC75A, LSAMP, LSM2, LSM4, LSM5, LSM6, LZTS1, MACROH2A2, MAD1L1, MAGI2, MAGI3, MAML2, MAML3, MAN1A1, MAP1B, MAP3K4, MARCKSL1, MAST4, MCC, MCFD2, MDFIC, MDK, MEIS2, MEIS3, MESP1, METAP2, MGST1, MGST2, MGST3, MICOS10, MICOS13, MIDN, MIF, MIPOL1, MMS22L, MPHOSPH8, MPV17, MRPL11, MRPL12, MRPL14, MRPL17, MRPL20, MRPL21, MRPL23, MRPL36, MRPL41, MRPL43, MRPL51, MRPL52, MRPL55, MRPL57, MRPS14, MRPS18C, MRPS21, MRPS24, MRPS26, MRPS6, MRPS7, MSX1, MT-ATP8, MT-ND4L, MT-ND5, MT-ND6, MT1X, MYDGF, MYL12A, MYL12B, MYL6, NAA10, NALF1, NAP1L1, NASP, NCAM1, NCBP2AS2, NDRG1, NDUFA1, NDUFA11, NDUFA13, NDUFA2, NDUFA6, NDUFA8, NDUFAB1, NDUFB10, NDUFB11, NDUFB2, NDUFB3, NDUFB4, NDUFB6, NDUFB9, NDUFC1, NDUFC2, NDUFS2, NDUFS5, NDUFS6, NEO1, NETO2, NHP2, NKAIN2, NKD1, NKTR, NLGN4X, NME1, NME2, NOP10, NOP16, NOP58, NPM1, NQO2, NRG3, NRXN1, NRXN3, NTMT1, NTN1, NTN4, NTRK3, NTS, NUDT1, OLFM2, OLFML3, OPCML, ORC6, ORMDL2, OSBPL3, OSTC, OXA1L, P3H2, P4HA1, PABPN1, PAICS, PARK7, PATJ, PAWR, PCBP1, PCBP2, PCDH10, PCDH11X, PCDH17, PCDH19, PCDH7, PCNA, PDCD5, PDCD6, PDE10A, PDE3B, PDHB, PDK3, PDLIM1, PDZRN3, PEBP1, PEG10, PELI2, PFDN1, PFDN5, PFN1, PGAM1, PGK1, PGM1, PHC1, PHGDH, PHPT1, PIN4, PKM, PKNOX2, PLCXD3, PLD5, PLIN3, PLOD2, PLXNA2, PMAIP1, POLR2F, POLR2H, POLR2J3, POLR2K, POLR2L, POLR3K, POMP, POP5, POU5F1, PPA1, PPIA, PPIB, PPP2CB, PPP2R1A, PPP2R5C, PRDX1, PRDX2, PRDX4, PREX1, PRKDC, PRSS8, PRTG, PSAP, PSKH2, PSMA3, PSMA7, PSMB3, PSMD13, PSMD2, PSMD3, PSMD4, PSMD9, PSME2, PTGES3, PTMS, PTPRD, PTPRM, PTPRZ1, RAB1A, RAB31, RAB5IF, RALGPS2, RAN, RANBP1, RANBP17, RBIS, RBM39, RBP1, RBX1, REEP5, RER1, REX1BD, RNASEH2C, RNASEK, RNF181, RNF19A, RNF220, ROBO1, ROR1, ROR2, RPA3, RPL10A, RPL13, RPL13A, RPL21, RPL23, RPL23A, RPL26L1, RPL27A, RPL3, RPL30, RPL31, RPL36A, RPL36AL, RPL37, RPL37A, RPL4, RPL7, RPL9, RPLP0, RPLP2, RPN2, RPS11, RPS16, RPS17, RPS2, RPS20, RPS26, RPS27, RPS28, RPS29, RPS6, RPS7, RPS9, RPSA, RSPO3, RTN4, RUNX1T1, S100A11, S100A13, SAP18, SC5D, SCAND1, SCD, SEC31A, SEC61B, SEC62, SELENOH, SELENOK, SEM1, SEMA3A, SEMA6A, SEMA6D, SEPHS1, SERBP1, SERPINE2, SF3B5, SF3B6, SFRP1, SFT2D1, SH3D19, SHANK2, SHISA6, SHISAL2B, SIK3, SIMC1, SIPA1L2, SIVA1, SKA2, SLC25A1, SLC25A3, SLC2A1, SLC2A3, SLC35F3, SLIRP, SLIT2, SLIT3, SMG6, SMIM14, SMS, SNF8, SNRPB2, SNRPD1, SNRPD2, SNRPD3, SNRPE, SNRPF, SNRPG, SNU13, SOD1, SON, SOX4, SOX5, SPATS2L, SPCS1, SPINT1, SRI, SRP14, SRP19, SRP9, SRSF5, SS18L2, SSB, SSNA1, SSR4, SSU72, ST6GAL1, ST6GALNAC3, STARD9, STMN1, STOML2, SUB1, SUDS3, SUMO1, SUMO2, SUN1, SUPT4H1, SWI5, SYN3, TARS1, TBC1D2, TBCB, TCF7L2, TEAD1, TENM1, TENM4, TERF1, TES, TESK2, TFAM, TGS1, THOC7, THUMPD3, TIMM10, TIMM13, TIMM17B, TIMM8B, TJP2, TKT, TM7SF3, TMED2, TMEM132B, TMEM14C, TMEM205, TMEM208, TMEM256, TMEM50A, TMTC1, TOMM22, TOMM5, TOMM6, TOP2A, TPD52, TPI1, TPM3, TPRKB, TPT1, TRAPPC1, TRAPPC2L, TRAPPC5, TRIM28, TRMT10C, TRMT112, TSLIG1, TSPAN3, TSTD1, TTC28, TTC39B, TTLL5, TUBA1A, TUBA1B, TUBA1C, TUBB, TUBB2A, TUBB2B, TUBB3, TUBB4B, TUNAR, TXN, TXNDC17, TXNIP, UBC, UBE2C, UBE2N, UBL5, UCHL1, UGP2, UNC5C, UQCC2, UQCR10, UQCRC1, UQCRH, UQCRQ, URB1, USP44, VASH2, VIM, VPS25, VPS28, WARS1, WBP11, WDPCP, WDR45B, WFDC2, WNT5A, WSB1, XBP1, YBX1, YBX3, YWHAG, YWHAZ, ZEB2, ZNF521, ZNHIT3, ZSWIM6

Column: mmc2.xlsx-cluster2_72h-gene
Genes (854): ABLIM1, ABTB2, ACTC1, ADAM12, ADAM19, ADAMTS18, ADAMTS19, ADAMTS2, ADAMTS6, ADAMTS9, ADGRB3, ADGRL2, ADGRL3, ADNP2, AHCYL1, AHNAK, AKAP12, AKAP13, ALCAM, ALDH2, ALK, ALPK2, ALX1, ANAPC11, ANK3, ANKFN1, ANKRD33B, ANP32B, ANTXR2, ANXA2, ANXA5, AP2M1, APBB2, APLP2, ARF1, ARF4, ARHGAP31, ARHGAP32, ARHGAP44, ARHGEF26, ARID1B, ARID2, ARID3A, ARL2, ARL4C, ARL6IP1, ARMH4, ARPC2, ARPC3, ART5, ASH2L, ASTN1, ASTN2, ASXL3, ATE1, ATP10D, ATP1B3, ATP2B4, ATP5IF1, ATP5MC3, ATP5MF, ATP5MK, ATP6V0D2, ATP9A, ATRNL1, ATXN1, ATXN7L1, AUTS2, B2M, BAALC, BACE1, BACH1, BACH2, BAG3, BAMBI, BAZ2B, BBX, BCAR3, BCAS3, BCO2, BEX1, BEX3, BIN1, BIRC5, BLCAP, BMERB1, BMP4, BMP5, BMPER, BMPR2, BNC2, BRAF, BSG, BTBD9, CACNA1C, CACNA1D, CACNA2D1, CADPS, CALB2, CALCRL, CALM1, CALM2, CALR, CALU, CARMIL1, CASD1, CBFA2T2, CBLB, CCBE1, CCDC141, CCDC178, CCDC3, CCDC34, CCDC91, CCNB1, CD164, CD24, CD63, CD81, CD82, CDH10, CDH11, CDH2, CDH4, CDIN1, CDK1, CDK14, CDKAL1, CDKL1, CDKN1C, CDRT4, CDX2, CEMIP2, CENPF, CENPP, CENPV, CENPW, CHRM2, CHRNA7, CHST11, CIRBP, CITED2, CKS1B, CKS2, CLASP2, CLIC1, CLIP1, CLIP4, CLMN, CLMP, CMYA5, CNN3, CNOT10, CNTFR, CNTN1, CNTN4, CNTN5, CNTNAP2, COBLL1, COL11A1, COL13A1, COL18A1, COL21A1, COL25A1, COL4A5, COL6A1, COL6A2, COL6A6, COLGALT2, COPB2, COPE, COX5B, COX6A1, COX6C, COX7A2, COX7B, COX8A, COXFA4, CPE, CPED1, CPNE4, CRABP2, CRACD, CRADD, CREB3L1, CREG1, CREM, CSRNP3, CSRP1, CSRP2, CTNNA3, CTSL, CTTNBP2, DAB1, DACH1, DAD1, DAPK1, DBI, DCAF6, DDR2, DENND1A, DGLUCY, DIAPH2, DIAPH3, DIP2C, DNAJC15, DNAJC9, DOCK4, DOK4, DOK6, DPP6, DUSP6, DYNLL1, EBF1, ECH1, EDIL3, EDNRA, EHBP1, EIF5A, ELAPOR2, ELOB, EML4, EMP3, ENAH, ENO1, ENOX1, EPB41L3, EPHA7, EPHB2, ERBB4, ERI3, ESRRG, ETFB, EXOC4, EXT1, EZR, F13A1, FABP5, FAM13A, FAM171A1, FARP1, FAT3, FAXDC2, FBLN1, FBXL20, FBXL7, FBXO32, FDFT1, FDPS, FER, FGF10, FHIT, FIGN, FKBP10, FLRT2, FNBP1L, FNDC3A, FOCAD, FOSL2, FOXN3, FOXO1, FOXO3, FOXP1, FREM1, FREM2, FSCN1, FSHR, G3BP2, GABRB1, GADD45A, GADL1, GALNT13, GARNL3, GATA4, GATA6, GFPT2, GLI3, GLIPR2, GLUL, GMDS, GNAL, GNAS, GNG2, GNG5, GOLGA7, GOLIM4, GPC3, GPC5, GPC6, GPR155, GRAMD2B, GREB1, GRIP1, GRK5, GSTO1, GSTP1, GTF2I, GTF3C1, GYG2, H2AZ1, H2AZ2, HAND1, HAPLN1, HAS2, HCFC1R1, HCN1, HDAC8, HEY1, HIBCH, HIF1A, HIPK2, HK1, HLA-A, HLA-C, HMCN1, HMGB1, HMGB2, HNRNPA2B1, HOOK1, HOPX, HOXB6, HS3ST3A1, HSP90AA1, HSP90B1, HSPA5, HSPA8, HSPE1, ID2, ID3, IDH2, IFITM3, IGDCC3, IGF2, IGF2BP3, IGFBP3, IGFBP5, IGFBPL1, IKBIP, IL1RAPL1, IMMP2L, INVS, IRX3, ITGA8, ITGA9, ITM2C, ITPR1, JDP2, KANSL1, KANSL1L, KAT6B, KCNH1, KCNH7, KCNJ3, KCTD8, KDELR1, KDELR2, KDR, KIAA1217, KIAA1958, KIDINS220, KIF13A, KIF26B, KITLG, KLF12, KLF13, KLF3, KLHL24, KPNA2, KRT18, KRT19, KRT8, KRTCAP2, LAMA1, LAMP5, LARGE1, LCOR, LDAH, LDHA, LGALS1, LGR5, LHFPL2, LIMCH1, LIX1, LMAN1, LPGAT1, LRBA, LRCH2, LRMDA, LRP1B, LRRC32, LRRC4C, LRRTM4, LSAMP, LSM4, LSM7, LTBP1, LUM, LURAP1L, LYPD6B, MACROD2, MAGED2, MAGI1, MAGI2, MAMDC2, MAN2A1, MANF, MAP1B, MAP2K6, MAP4K5, MAPK10, MAPK14, MAPK8, MBD5, MECOM, MEF2A, MEIS1, MEIS2, METRN, METTL24, MFAP4, MFGE8, MGST3, MID1, MIF, MIMS2, MINAR1, MKI67, MLLT3, MMP2, MORF4L2, MPC2, MPPED2, MPZL1, MRPL14, MRPL51, MSI2, MSX1, MT-ATP6, MT-CO1, MT-CO2, MT-CO3, MT-CYB, MT-ND1, MT-ND2, MT-ND3, MT-ND4, MT-ND6, MTPN, MTR, MVB12B, MYH10, MYH9, MYL12A, MYL12B, MYL4, MYL6, MYL7, MYL9, MZT2B, N4BP2L1, N4BP2L2, NAALAD2, NASP, NAV1, NAV2, NBEA, NCAM1, NCOA1, NCOA2, NDUFA1, NDUFA12, NDUFA13, NDUFA2, NDUFA6, NDUFB2, NDUFB4, NDUFC2, NDUFS5, NEBL, NEDD4L, NEDD9, NEO1, NF1, NFIA, NFIB, NFKB1, NHERF1, NHS, NINL, NIPSNAP3A, NLGN4X, NME2, NME4, NNAT, NODAL, NR6A1, NREP, NRG2, NRIP1, NRP1, NRXN1, NTPCR, NTRK2, NUAK1, NUCKS1, NUMB, NXN, OST4, OTUD7A, P4HA1, P4HB, PAMR1, PAPPA2, PAPSS1, PARD3, PARD3B, PARD6B, PARK7, PARP8, PBDC1, PBX3, PCBD2, PCCA, PCDH11X, PCDH17, PCDH7, PCLAF, PCOLCE, PCSK5, PDE10A, PDE1B, PDE4D, PDGFRA, PDIA3, PDIA6, PDLIM1, PDZRN3, PDZRN4, PEG10, PELI1, PERP, PFKP, PFN1, PGA5, PGAM1, PGK1, PGM5, PHACTR2, PHF21A, PHGDH, PHLDB2, PIK3R1, PIR, PITPNB, PITX1, PITX2, PKDCC, PKIG, PKM, PKP2, PKP4, PLAT, PLCB4, PLCH1, PLCL1, PLEKHG1, PLK2, PLPPR4, PLPPR5, PLSCR5, PLXDC2, PLXNA2, PMEL, PNRC1, POMP, POU5F1, POU6F2, PPIB, PPIC, PPM1H, PPM1L, PPP1R1A, PPP1R9A, PPP3CC, PRDM5, PRDX4, PRDX6, PREX2, PRICKLE1, PRICKLE2, PRKACB, PRKCA, PRKCB, PRKG1, PROM1, PROX1, PRR16, PRRX1, PRTG, PSD3, PSIP1, PSMA7, PSMB1, PSMB3, PSMB6, PTBP2, PTCH1, PTMA, PTMS, PTN, PTPRD, PTPRK, PTTG1, PUM2, PXDN, RAB11FIP3, RAB34, RALYL, RAN, RANBP1, RANBP10, RARB, RBFA, RBM20, RBPMS, RBX1, RCN1, RELN, RERG, RESF1, RFTN2, RFX3, RGS13, RHOA, RHOBTB3, RHOC, RIMBP2, RIMS2, RIN2, RND3, RNF130, RNF150, RNF181, RNF220, RNF24, ROBO1, ROBO2, ROMO1, ROR1, RORA, RPA3, RPL13A, RPL27A, RPL35, RPL36AL, RPL38, RPL7, RPS21, RPS26, RPS27L, RPS6KA2, RPS6KA5, RRAS, RSPO3, RTN4, RUNX1T1, RYR2, S100A10, S100A11, S100A13, S100A6, SAMD5, SAMTOR, SBF2, SBSPON, SCD, SCMH1, SDK1, SEC24D, SEC61B, SEC61G, SEM1, SEMA5A, SEMA6A, SEMA6D, SEPTIN11, SERF2, SERINC3, SERINC5, SERP1, SERPINE2, SERPINH1, SETBP1, SEZ6L, SFRP1, SFRP5, SGCE, SH3D19, SH3KBP1, SIPA1L2, SIRAL2, SLC22A23, SLC25A21, SLC35F1, SLC39A7, SLC40A1, SLIRP, SLIT2, SLIT3, SMARCA2, SMOC1, SMYD3, SNCAIP, SNRPB, SNRPF, SNRPG, SNRPN, SNX3, SORL1, SOS1, SOX4, SOX5, SOX6, SPAG16, SPARC, SPATA13, SPIN4, SPOCK1, SPON1, SPPL3, SRC, SRGAP1, SRGAP3, SRI, SRSF9, SSB, SSBP2, STAC, STAG1, STEAP1B, STK3, STK33, STOM, SVIL, SYNE2, SYT10, SYT9, TACC2, TAF1D, TAGLN, TANC2, TBL1X, TBL1XR1, TBX20, TCEAL9, TCP11L2, TENM2, TENM4, TENT5A, TERF1, TERF2IP, TFDP2, TGFB1, TGFB2, TGFBI, THSD4, THSD7A, TIMP1, TIMP3, TLN2, TMBIM6, TMED9, TMEM123, TMEM132C, TMEM141, TMEM14C, TMEM164, TMEM185A, TMEM256, TMEM258, TMEM65, TMEM88, TMEM98, TMOD1, TMSB10, TMSB4X, TMTC2, TNC, TNIK, TNNI1, TNNT1, TNPO1, TNRC6A, TOM1L2, TOP2A, TOX, TOX3, TPI1, TPST1, TPX2, TRIL, TRIM24, TRPM3, TSHZ2, TSPAN5, TTC28, TTC39C, TUBA1A, TUBA1B, TUBA1C, TUBB, TUBB4B, TUBB6, TVP23C, TWIST1, TXN, TXNIP, UBB, UBC, UBE2C, UBE2S, UBL5, UBR4, UNC5C, UNC5D, UQCR10, UQCR11, USO1, USP12, UST, VCAN, VEGFA, VIM, VIPR2, VPS41, WDR86, WLS, XBP1, XXYLT1, YAP1, YIF1A, YWHAH, ZBTB20, ZCRB1, ZEB2, ZFHX3, ZFP36L1, ZFPM2, ZNF503, ZNF521, ZNF608, ZNF609, ZNF611, ZNF804A

Column: mmc2.xlsx-cluster5_72h-gene
Genes (892): ABCC4, ABHD12, ABTB2, ACTB, ACTC1, ACTG1, ADAM12, ADAM28, ADAMTS1, ADAMTS12, ADAMTS9, ADCY8, ADD3, ADGRL2, ADGRL3, ADGRV1, ADNP, AGAP1, AGBL4, AGO4, AHCYL1, AHCYL2, AIMP1, AK4, AKAP13, ALDH18A1, ALDH2, ALPK2, ANGPT1, ANKFN1, ANKH, ANKIB1, ANXA2, ANXA3, ANXA5, ANXA6, APELA, APOA1, APOA2, APOC1, APOE, APP, APPL1, ARB2A, ARF1, ARF4, ARHGAP10, ARHGAP29, ARHGAP42, ARHGAP6, ARHGEF12, ARID1B, ARL15, ARLN, ARPC3, ASPH, ASTN2, ATF7IP2, ATG10, ATP11B, ATP1B1, ATP5F1B, ATP5F1E, ATP5IF1, ATP5MC1, ATP5MC3, ATP5MF, ATP5MK, ATP5PD, ATP5PF, ATP8B1, ATP9B, ATXN1, ATXN7L1, B3GALNT2, B4GALT1, B4GALT4, BACE2, BACH1, BAMBI, BASP1, BAZ2B, BBS9, BCL9, BEX3, BICD1, BLTP1, BMP2, BMP2K, BMP5, BMP6, BMPER, BMPR1B, BNC2, BNIP3, BPTF, BRAF, BTBD9, C12orf75, C8orf34, CA4, CACNA1C, CACNA2D1, CADM1, CADM2, CADPS, CALD1, CALM2, CALR, CALU, CAPN9, CARMIL1, CASK, CCDC141, CCDC148, CCDC3, CCDC34, CCKBR, CCND1, CD24, CD276, CD63, CDH1, CDH11, CDH12, CDH2, CDH7, CDK1, CDK19, CDKN1C, CDX2, CECR2, CELF4, CGNL1, CHD2, CHD7, CHN1, CHST9, CHSY3, CKB, CKS1B, CKS2, CLU, CLVS2, CMTM8, CNBP, CNNM2, CNTN4, COA4, COBLL1, COL18A1, COL19A1, COL1A1, COL2A1, COL3A1, COL4A1, COL4A2, COL5A1, COL6A1, COL6A2, COL9A2, COLEC12, COPB2, COPE, COTL1, COX5A, COX5B, COX6A1, COX6B1, COX7A2, COX7B, COX7C, COXFA4, CPNE8, CPSF6, CREB1, CREB3L2, CREBBP, CRYM, CSPP1, CSRP2, CST1, CST4, CTBP2, CTNNA1, CTNNA2, CTNND1, CTNND2, CTSV, CUBN, CUX1, CYBA, CYC1, CYCS, CYP1B1, CYP27A1, DAAM1, DACH1, DACH2, DAD1, DAPK1, DBI, DCAF6, DCBLD2, DCDC2, DECR1, DENND2C, DENND4C, DGKH, DIO2, DIP2C, DLC1, DLG1, DMD, DNAI3, DNAJC1, DNAJC15, DOCK1, DOK4, DOK6, DOP1A, DPP10, DPP4, DPP6, DSC2, DSG2, DSP, DSTN, DUSP4, DYNLL1, DYNLT3, DYRK1A, ECHDC1, EDNRB, EFNA5, EIF2S2, ELAVL4, ELL2, ELOVL7, ENO1, EPB41, EPCAM, EPHA4, EPHA6, EPSTI1, ERBB4, ESRRG, ETV6, EXOC4, EYA1, FAAH2, FABP5, FAM114A1, FAM162A, FAM168A, FAM177A1, FAM184A, FAM89A, FARP1, FAT3, FBLN2, FBXL20, FBXW11, FCHSD2, FER, FGB, FGD4, FGF13, FGF17, FGFR1, FGFR2, FGFR4, FHDC1, FHIP1A, FHIT, FKBP10, FLRT2, FLRT3, FN1, FNBP1L, FNDC3A, FNDC3B, FNIP2, FOXH1, FOXO3, FOXP1, FOXP2, FRAS1, FREM2, FRMD4A, FRMD5, FRYL, FRZB, FSCN1, FST, FSTL1, FTL, FUT8, FZD4, GAD1, GALNT17, GASK1B, GATA3, GATA4, GATA6, GATAD2B, GDF11, GHR, GJA1, GLI3, GLYATL2, GNAQ, GNAS, GNG5, GPC3, GPR137C, GPR39, GRAMD2B, GREB1L, GRHL2, GRIK2, GRK3, GSK3B, GSTO1, GSTP1, GTF3A, GTF3C6, GUCY1A1, H1-10, HAND1, HAPLN1, HDAC8, HES4, HFM1, HHEX, HHIP, HIF3A, HIPK2, HLCS, HMCN1, HMGA2, HNF1B, HNF4A, HNMT, HS3ST3A1, HS6ST2, HS6ST3, HSPA5, HSPE1, HTT, HYCC1, ID2, ID4, IDH1, IFI16, IFITM3, IFT81, IFT88, IGF1R, IGF2BP2, IGFBP6, IKZF2, IMMP2L, IQCJ-SCHIP1, ITGA8, ITGB8, ITIH5, ITLN2, ITM2C, ITPR1, KANSL1, KAZN, KCNJ3, KCNK12, KCNK13, KCNQ5, KCNS3, KCNT2, KDELR2, KEL, KHDRBS3, KIAA1217, KIDINS220, KIF1B, KIF26B, KIT, KIZ, KLF3, KLHL14, KLHL4, KMT2C, KRT10, KRT18, KRT19, LAMA1, LAMB1, LAMC1, LAPTM4B, LBH, LCLAT1, LDHA, LDLRAD3, LEF1, LIFR, LIMA1, LIN28B, LINGO2, LIX1, LMAN1, LNX1, LPGAT1, LPP, LRAT, LRBA, LRCH1, LRIG1, LRMDA, LRP1B, LRP2, LSAMP, LTBP1, LUM, LUZP2, MACF1, MAGED2, MAGEH1, MAGI1, MAGI2, MALRD1, MAML3, MANF, MAP2K6, MAP7, MARK1, MBD5, MBNL1, MCC, MCF2L, MCOLN3, MDFIC, MDH2, MDN1, MECOM, MEIS2, MGST2, MGST3, MICOS10, MIF, MIMS2, MIPOL1, MLLT3, MMP16, MORF4L2, MPDZ, MPP7, MPPED2, MPZL1, MRPS25, MRS2, MSI2, MT-ATP6, MT-CO1, MT-CO2, MT-CO3, MT-CYB, MT-ND3, MT-ND4, MT-ND6, MTIF3, MTTP, MYH14, MYL4, MYO10, MYO5B, MYO9A, MYOF, NAALADL2, NALF1, NAV2, NBDY, NCOA2, NDUFA1, NDUFA6, NDUFA8, NDUFAB1, NDUFB2, NDUFB3, NDUFB7, NDUFC2, NDUFS5, NECTIN3, NEGR1, NEO1, NF1, NFAT5, NHERF1, NHS, NHSL1, NID1, NID2, NLGN1, NLGN4X, NME4, NOX4, NRCAM, NRG2, NRXN1, NRXN3, NSMCE3, NTM, NTN1, OAZ1, OSBPL10, OST4, OSTC, OTOGL, OXR1, P4HA1, PALLD, PAM, PAN3, PAPSS1, PARD3B, PARP8, PATJ, PAX3, PBX1, PBX3, PCDH11X, PCDH17, PCDH7, PCSK2, PDE10A, PDE3A, PDE4D, PDGFC, PDGFRA, PDIA5, PDLIM1, PDS5B, PDXDC1, PDZD2, PDZD8, PEG10, PELI1, PFDN2, PFN1, PGAP1, PGK1, PGM1, PGM3, PHGDH, PHIP, PHLPP1, PIAS1, PIK3R1, PIP5K1B, PITPNC1, PITX2, PKM, PKNOX2, PLAGL1, PLCB1, PLCB4, PLCH1, PLD5, PLEKHG1, PLPPR1, PLXDC2, PLXNA2, PODXL, PON2, POU2F1, PPFIBP2, PPIB, PPP1R9A, PPP3CB, PRDM1, PRDM6, PRDX1, PRDX6, PREX2, PRICKLE1, PRKAB2, PRKN, PROS1, PRR13, PRRX1, PSD3, PTBP2, PTCH1, PTCHD1, PTCHD4, PTGR1, PTK7, PTPN5, PTPRA, PTPRS, PUM2, PXDN, PYCR1, QPRT, QSER1, RAB28, RABGAP1, RABGAP1L, RABL6, RAD51B, RALYL, RANBP1, RAPGEF5, RASAL2, RASGEF1B, RASSF6, RBBP8, RBMS3, RBPMS, RELN, RER1, RERE, RESF1, RETREG1, RFX3, RFX7, RGS4, RGS5, RGS6, RHOBTB3, RHPN2, RICTOR, RIDA, RIN2, RIPPLY3, RNASE1, RNF128, RNF130, RNF150, RNF38, ROBO1, ROBO2, ROR1, ROR2, RORA, RPGR, RPL22L1, RPL27, RPL27A, RPL36AL, RPL37A, RPL38, RPS6KA3, RSPO3, RYR3, S100A10, S100A11, S100A13, S100A16, S100A4, SALL1, SAMHD1, SAP18, SAT1, SBSPON, SC5D, SCAF8, SCG5, SCGB1A1, SCMH1, SCML1, SCN7A, SDK1, SEC24A, SEC24D, SEC31A, SEC61B, SEC61G, SELENOH, SELENOM, SEMA3A, SEMA3D, SEMA3G, SEMA5A, SEMA6A, SENP7, SEPTIN7, SERF2, SERPINE2, SERPINH1, SESN3, SETD5, SEZ6L, SF3B6, SFRP1, SFRP2, SFRP5, SGCG, SGIP1, SGPP1, SH3D19, SHROOM2, SHTN1, SIL1, SIPA1L3, SKAP1, SLC16A1, SLC1A3, SLC22A3, SLC25A21, SLC28A2, SLC2A12, SLC2A3, SLC35F1, SLC35F3, SLC35F5, SLC39A7, SLC44A1, SLC44A3, SLC6A6, SLC7A2, SLIRP, SLIT2, SMAD6, SMAD9, SMAGP, SMARCA2, SNTB1, SNTG1, SNX25, SORBS1, SORBS2, SOS1, SOX17, SOX5, SPARC, SPATS2L, SPINK5, SPPL3, SPTLC3, SRGAP1, SRGAP3, SRSF7, SSB, SSBP2, SSBP3, SSR3, ST3GAL1, ST6GAL2, ST6GALNAC3, ST6GALNAC5, ST8SIA1, STAG1, STAG2, STEAP1B, STK3, STK33, STMN1, STRBP, STXBP5L, STXBP6, SUMF1, SURF4, SUSD4, SVIL, SYAP1, SYNDIG1, SYNE2, SYNPR, SYT1, SYTL5, TAB2, TAF1D, TANC1, TAOK3, TBC1D8, TBL1X, TBX3, TCEAL9, TCF12, TCF4, TCF7L2, TCP11L1, TENM3, TENM4, TET3, TFB1M, TFDP2, THADA, THSD4, TLE1, TLE5, TLN2, TMED9, TMEM108, TMEM132C, TMEM135, TMEM141, TMEM144, TMEM164, TMEM185A, TMEM258, TMEM47, TMEM88, TNC, TNIK, TNRC6A, TNRC6B, TNRC6C, TOMM7, TPI1, TPM3, TPST1, TRABD2B, TRAPPC9, TRIM2, TRIO, TRPC5, TRPM7, TRPS1, TSGA10, TSPAN18, TSPAN6, TTC28, TTC3, TTC6, TTLL5, TTLL7, TTN, TTR, TUBA1C, TUBB4B, TUSC3, TXN, TXNIP, UBE2C, UBE2E1, UBE2E2, UBE2E3, UBE2H, UBE2S, UBL3, UBL5, UNC13B, UNC5C, UNC5D, UQCR10, UQCR11, UQCRH, URAD, USP12, USP25, USP32, USP54, USP6NL, VDAC1, VDAC2, VEGFA, VEPH1, VIM, VPS13B, VPS54, WASF3, WFDC2, WNT5B, WWC1, WWC2, WWOX, XKR6, XPR1, YIF1A, YPEL1, YTHDC1, ZBTB10, ZBTB16, ZBTB20, ZC3H12B, ZC4H2, ZFP36L2, ZFP42, ZFPM2, ZFYVE16, ZIC2, ZMYND8, ZNF292, ZNF462, ZNF516, ZNF521, ZNF532, ZNF609, ZNF704, ZNF765, ZNRF3, ZSWIM6
